Gene lists read by software from the paper's tables and supplementary files (Rummagene). Names were converted to human gene symbols, whatever the organism studied; row order is not kept.

Genes (20): AKT1, CDK1, CDK12, CDK2, CDK5, CSNK2A1, MAP2K7, MAPK1, MAPK3, MAPK8, MAPK9, MAPKAPK2, PAK1, PAK2, PDK1, ROCK1, ROCK2, RPS6KA1, RPS6KA3, RPS6KB1
Column: MSB-15-e8828.nxml--Kinase
Caption: both cell lines, PHOXTRACK identified a total of 34 putative EDN target kinases (Table **2**)  PHOXTRACK kinase enrichment shows that EDN activates similar sets of kinases in UACC257 and A2058AKTPDK1AMPKCaMKIICDK1CDK12CDK5CDK2CKIIJNK1JNK2p38‐αp38‐βcRAFMEKERK1ERK2MAPKAPK2mTORPAK1PAK2PKAPKC‐αPKC‐βPKC‐δnPKC‐εnPKC‐μnPKC‐ηROCK1ROCK2PDHK1/2S6KRSK1RSK2

Paper: PMC6683863
